Paper: PMC6166804
Source: Rummagene, which extracts columns of genes from supplementary tables. Genes are given as human symbols even where the study used another organism, and not in the table's order.

Column: pnas.201800314.nxml--Gene
Caption: a set of 18 genes were chosen as predictors a majority of the time (**Table 1**)  TimeSignature predictive genesCAMKK1DTYMKNPEPL1MS4A3IL13RA1ID3MEGF6TCN1NSUN3POLHSYT11SH2D1BREM2
Genes (14): IL1B, CD38, EPHX2, CD1C, PER1, LLGL2, TIAM2, ZNF438, NR1D2, DHRS13, GNG2, GHRL, NR1D1, DDIT4

Column: pnas.201800314.nxml--Gene_1
Caption: a set of 18 genes were chosen as predictors a majority of the time (**Table 1**)  TimeSignature predictive genesCAMKK1DTYMKNPEPL1MS4A3IL13RA1ID3MEGF6TCN1NSUN3POLHSYT11SH2D1BREM2
Genes (12): GZMB, STIP1, PDK1, PGPEP1, PARP2, CYB561, FKBP4, C12orf75, AK5, GPCPD1, CHSY1, SLPI

Column: pnas.201800314.nxml--Gene_2
Caption: a set of 18 genes were chosen as predictors a majority of the time (**Table 1**)  TimeSignature predictive genesCAMKK1DTYMKNPEPL1MS4A3IL13RA1ID3MEGF6TCN1NSUN3POLHSYT11SH2D1BREM2
Genes (13): MS4A3, CAMKK1, MEGF6, REM2, ID3, DTYMK, NPEPL1, SH2D1B, IL13RA1, POLH, TCN1, NSUN3, SYT11
